Paper: PMC12399479
Gene lists read by software from the paper's tables and supplementary files (Rummagene). Names were converted to human gene symbols, whatever the organism studied; row order is not kept.

Column: 12672_2025_3497_MOESM1_ESM.docx-3-gene
Genes (71): ADM, AMBN, ANGPT1, ARTN, BCL10, BRD8, CALCA, CALCR, CDC42, CDK4, CHGA, CRH, CSH1, CSH2, CSPG5, DEFA6, DEFB123, DEFB126, EGF, EPPIN, FABP7, FGF11, FGF13, FGF9, GALP, GKN1, GMFB, HDAC1, HDGF, HRG, HSP90AA1, HSP90AB1, HSPA4, HSPA8, HTR3C, IL36R, ISG20L2, ITGAV, KITLG, LALBA, LECT2, MAPT, MCHR2, MTNR1A, NCK1, NDRG1, NPPC, NRAS, NRG4, PDK1, PPIA, PRDX1, PRKCG, PRLHR, PSMC6, PSMD1, PSMD14, PSMD6, PSMD8, QRFP, RAC1, RXFP3, S100G, SEMA4F, SEMA6A, STC2, TRAF3, TRIM27, TRPC4AP, TXLNA, ZC3HAV1

Column: 12672_2025_3497_MOESM1_ESM.docx-5-gene
Genes (541): ACSL6, ACTL8, ADAM12, ADAM23, ADAMDEC1, ADGRG3, ADORA3, AGR2, AIM2, AKR1B1, AKR1B10, AKR1B15, ALOX5AP, ALPI, AMIGO2, ANLN, AP1M2, APLP1, APOA4, AQP10, AREG, ARFGEF3, ARG2, ARL14, ARMC9, ARMCX1, ARMCX2, ARNT2, ARSJ, ASPHD1, ASRGL1, AUNIP, B3GALNT1, B3GALT2, B3GNT5, B4GALNT2, BARX1, BATF, BCAT1, BCL2A1, BIRC5, BIRC7, BPIFA2, BTNL8, BUB1, C1QB, C1QTNF12, C2CD4A, C6orf141, CA12, CA9, CALCA, CALHM6, CARD6, CBX2, CCL13, CCL26, CCN4, CCNE1, CD109, CD177, CD209, CD38, CD3D, CD3G, CD44, CDC20, CDC25A, CDC6, CDC7, CDCA2, CDCA8, CDH11, CDH12, CDH17, CEACAM20, CENPA, CENPE, CENPI, CEP55, CFAP144, CGAS, CHAF1B, CHGA, CHN1, CHODL, CHRDL1, CHST11, CHST2, CIDEC, CIP2A, CLDN11, CLEC11A, CLEC2L, CLEC4E, CLIC2, CLSPN, CNFN, CNTN1, CNTNAP1, COL11A1, COL4A5, COL8A2, COLEC12, CORO2B, COX7B2, COXFA4L2, COXFA4L3, CPA2, CRABP2, CREB3L1, CRHBP, CRISP3, CRYBB1, CSAG1, CSAG3, CSF1, CSF3R, CSPG5, CTAG2, CTHRC1, CTNNA2, CTSC, CTSK, CTXN1, CXCL1, CXCL13, CXCL5, CXCL8, CYBB, CYP1B1, CYP26B1, CYP2C9, CYP3A4, DAB2, DCAF4L2, DDHD1, DDIT4L, DEPDC1, DHDH, DLGAP5, DMBT1, DNM1, DPEP1, DRC10, DUSP4, E2F2, EFNA5, EGLN3, EID3, ELAPOR1, ELAPOR2, ELFN1, EMB, EMID1, EMP3, ENO2, EPO, ERCC6L, EREG, EYA2, F13A1, FABP5, FABP6, FABP7, FAM133A, FAM171B, FAM178B, FAM24B, FASLG, FCER1G, FCGBP, FCGR1A, FCGR2A, FCGR2B, FCGR2C, FCGR3A, FCGR3B, FCHO1, FCRLA, FDCSP, FHOD3, FIBIN, FKBP10, FLNC, FMOD, FOXJ1, FYB1, FZD1, FZD2, G6PD, GAL3ST4, GAREM2, GAS2L3, GCNT1, GCNT3, GFPT2, GHRHR, GLDN, GLRB, GPC1, GPNMB, GPRIN3, GTSF1, GUCY2C, GULP1, HAPLN3, HAS2, HAVCR1, HGF, HGFAC, HHIPL2, HILPDA, HK2, HK3, HLA-DQA2, HOXB13, HPSE, HRH1, HRH2, HS6ST2, HSPB7, HTR3A, IFI27L2, IFT56, IGF2, IGF2BP3, IL11, IL17D, IL1B, IL20RB, IL2RA, IL2RB, IL2RG, IL4I1, ILDR2, IMPDH1, ITGA3, ITGAM, ITGB2, ITLN1, ITPR3, JPH1, KCNF1, KCNH2, KCNK13, KEL, KIF15, KIF18A, KIF23, KIF2C, KIF3C, KIF4A, KIRREL2, KLHDC7B, KRT20, LAG3, LAIR1, LAMP3, LAMP5, LARP6, LBHD2, LEFTY1, LHFPL2, LHX2, LILRB4, LIN28B, LIPH, LOX, LPAR1, LPAR5, LPCAT1, LRP12, LRRC25, LYPD1, LYPD6B, MACIR, MAEL, MAGEA1, MAGEA12, MAGEA3, MAGEA6, MAGEA8, MAGEB2, MAGEC1, MAGEC2, MBOAT4, MCOLN3, MCUB, ME1, MEP1A, MFAP2, MGAM2, MKI67, MLLT11, MMP10, MMP12, MNDA, MPZ, MRC2, MROH2B, MSC, MSX1, MT3, MTMR7, MUC13, MUC15, MUC5AC, MUC6, MUCL1, MX2, MYBL2, MYH3, MYMX, MYO18B, NAA11, NAP1L2, NBL1, NCAPG, NCAPH, NCF1, NCF2, NDN, NEBL, NEIL3, NLGN4X, NLRP2, NOX1, NPFFR2, NQO1, NR0B1, NRCAM, NRSN2, NTS, NXPE3, NXPH4, ODF2L, OLFM4, OLFML2B, ORC1, OSM, OSR2, OXCT1, P2RY10, P2RY6, PAGE1, PAGE2, PAGE2B, PAPLN, PARM1, PCED1B, PCLAF, PCSK1, PDCD1LG2, PDE3A, PDGFRA, PDGFRL, PDPN, PF4V1, PFKFB4, PFN2, PI15, PI3, PIK3CG, PIMREG, PITX1, PKIA, PKIB, PKM, PLA2G1B, PLA2G2A, PLA2G4A, PLAU, PLAUR, PLBD1, PLEK, PLK1, PLTP, PMAIP1, PNCK, POF1B, POPDC3, POSTN, POU2AF1, PPP1R14D, PPP1R1B, PPP4R3C, PRAME, PRRX1, PRSS2, PRSS21, PRSS3, PTGES, PTGFR, PTGS1, PTHLH, PTPRC, PWWP3B, RAB27B, RAB38, RAB3C, RAB3IL1, RAB42, RAD54L, RADX, RANBP3L, RASSF9, RCOR2, REG1A, REG4, REN, RENBP, RFPL4B, RGS2, RGS4, RHBG, RIBC2, RNASE1, RNASE2, ROR2, RPL10L, RPP25, RRM2, RTL1, RTL8B, RTN1, S100A11, S100A2, S100A3, S100A8, S100A9, S100B, S100P, SAMD5, SAMD9L, SAMSN1, SAPCD2, SCGB2A1, SCPEP1, SELENOM, SELL, SEMA3E, SEMA6A, SERPINE2, SERTM2, SFN, SGO2, SHCBP1, SIGLEC10, SIX2, SKA1, SLAMF7, SLAMF8, SLC11A1, SLC13A3, SLC16A11, SLC16A14, SLC16A3, SLC1A5, SLC25A24, SLC2A1, SLC2A5, SLC44A5, SLC5A11, SLC6A6, SLC7A7, SLC7A8, SLCO1B3, SLIT2, SMIM10, SMIM31, SMKR1, SMOX, SMPDL3B, SP140, SPHK1, SPIB, SPOCK3, SPP1, SPTSSB, SSTR2, SSX1, ST6GALNAC4, STC2, STRIP2, SV2A, SYT1, TCAF2, TCN1, TEX11, TFF1, TFF2, TIGIT, TINAG, TIPE3, TLR1, TM4SF20, TMEM158, TMEM163, TMEM45A, TMPRSS15, TNFAIP6, TNFRSF11A, TNFRSF18, TNFSF13B, TNNT1, TOX, TPBG, TREM2, TRIM16, TRIM54, TRIM63, TRIP13, TRPM2, TRPV2, TSPAN13, TTK, TTLL7, TUBA3C, TUBA4B, TUBB2B, TUSC3, UAP1L1, UCHL1, UGT1A10, UHRF1, ULBP2, VANGL2, VCAN, VCX3A, VNN2, VSIG1, VSIG4, WDR62, WFDC2, XCL1, ZC2HC1A, ZG16B, ZNF229, ZNF486, ZPLD1
